Paper: PMC6434248
Source: Rummagene, which extracts columns of genes from supplementary tables. Genes are given as human symbols even where the study used another organism, and not in the table's order.

Column: etm-17-04-3021.nxml--B
Caption: respectively. The top 10 ego-genes and their z-scores in each group are shown in **Table I**  Top 10 ego genes of each group extracted from differential expression networkEgo-geneNDC80NUSAP1KIF11DLGAP5TTKCCNB1CDC6KIF23AURKANCAPH
Genes (10): ANLN, AURKA, CDCA3, DLGAP5, KIF23, NUSAP1, OIP5, PBK, PRC1, TRIP13

Column: etm-17-04-3021.nxml--BT
Genes (10): CDCA3, DLGAP5, KIF11, KIF23, NCAPG, NDC80, NUSAP1, OIP5, TRIP13, TTK

Column: etm-17-04-3021.nxml--Unnamed_5
Genes (10): AURKA, CCNB1, CDC6, DLGAP5, KIF11, NCAPG, NCAPH, NUSAP1, OIP5, TTK

Column: etm-17-04-3021.nxml--Unnamed_7
Genes (10): AURKA, CCNB1, CDC6, DLGAP5, KIF11, KIF23, NCAPH, NDC80, NUSAP1, TTK
